Paper: PMC4324439 (part 1 of 5)
Source: Rummagene, which extracts columns of genes from supplementary tables. Genes are given as human symbols even where the study used another organism, and not in the table's order.

Column: pr501005v.nxml--F1_1_1000
Caption: Table **1**  HERC2 Fragment MS Analysis and HCIP IdentificationaGeneLCP1SELOSPECC1LSNX6ARAFTUBB3RAF1ABRRER1TXLNGCBX2PRR14LSENP1ATP4AEXD2SSX2IPTUBA1CRNGTTCDC25CMYO9BSLC27A4CXorf57KIAA0889FLIIFASTKD5
Genes (23): EME1, NUP153, TUBA1C, NEURL4, MLF2, ARHGEF5, CCDC22, HERC1, CCDC186, HPS3, MUS81, KIF20A, GTF3C2, ZBTB5, AGAP3, HPS5, FDFT1, RNGTT, EPHA7, TRMT2A, ARNT, ZDHHC17, RAB34

Column: pr501005v.nxml--F3_1700_2700
Caption: Table **1**  HERC2 Fragment MS Analysis and HCIP IdentificationaGeneLCP1SELOSPECC1LSNX6ARAFTUBB3RAF1ABRRER1TXLNGCBX2PRR14LSENP1ATP4AEXD2SSX2IPTUBA1CRNGTTCDC25CMYO9BSLC27A4CXorf57KIAA0889FLIIFASTKD5
Genes (17): PSMD11, NCCRP1, MAVS, VDAC2, PSMB4, TEX10, CSTA, PELP1, ASAH1, HLA-A, SPTLC2, KRT80, CST4, HM13, PSMD1, BLMH, ZG16B

Column: pr501005v.nxml--F5_3550_4500
Caption: Table **1**  HERC2 Fragment MS Analysis and HCIP IdentificationaGeneLCP1SELOSPECC1LSNX6ARAFTUBB3RAF1ABRRER1TXLNGCBX2PRR14LSENP1ATP4AEXD2SSX2IPTUBA1CRNGTTCDC25CMYO9BSLC27A4CXorf57KIAA0889FLIIFASTKD5
Genes (25): BIRC6, PSMD1, LMNA, COPG1, LMNB2, COPG2, COPA, NCOA4, NEK11, FNDC3A, URI1, TUBA1C, PPM1B, ITPR2, FTH1, PTPN1, COPB2, HLA-E, OBSL1, MLEC, GNA13, EPCAM, MAVS, HM13, LACTB

Column: pr501005v.nxml--Unnamed_6
Caption: Table **1**  HERC2 Fragment MS Analysis and HCIP IdentificationaGeneLCP1SELOSPECC1LSNX6ARAFTUBB3RAF1ABRRER1TXLNGCBX2PRR14LSENP1ATP4AEXD2SSX2IPTUBA1CRNGTTCDC25CMYO9BSLC27A4CXorf57KIAA0889FLIIFASTKD5
Genes (25): BICD2, SCO2, PHKB, UBE3A, ETAA1, ZFYVE9, AKAP9, USP20, ASPM, FHOD3, SLC27A4, PRR14L, WDR62, SLC30A9, NUDCD2, NIN, GNAS, TUBA1C, CEP170, RIC8A, SNAPIN, BICD1, PCM1, PEX1, PHKG2

Column: pr501005v.nxml--Unnamed_8
Caption: Table **1**  HERC2 Fragment MS Analysis and HCIP IdentificationaGeneLCP1SELOSPECC1LSNX6ARAFTUBB3RAF1ABRRER1TXLNGCBX2PRR14LSENP1ATP4AEXD2SSX2IPTUBA1CRNGTTCDC25CMYO9BSLC27A4CXorf57KIAA0889FLIIFASTKD5
Genes (25): CTNNA1, WDR59, PHKA2, PHKA1, OCRL, GCC2, EIF3B, EIF3E, MTMR3, EIF3L, EIF3C, EIF3G, WDR24, EIF4G1, MIOS, PHKB, EIF3I, CTNNB1, ENPP1, EIF3A, EIF3K, EIF3H, EIF3D, EIF3M, PHKG2

Column: pr501005v.nxml--Unnamed_10
Caption: Table **1**  HERC2 Fragment MS Analysis and HCIP IdentificationaGeneLCP1SELOSPECC1LSNX6ARAFTUBB3RAF1ABRRER1TXLNGCBX2PRR14LSENP1ATP4AEXD2SSX2IPTUBA1CRNGTTCDC25CMYO9BSLC27A4CXorf57KIAA0889FLIIFASTKD5
Genes (25): ATP4A, SNX6, LCP1, SLC27A4, PRR14L, TUBB3, RAF1, RER1, SSX2IP, FLII, MTCL2, SENP1, MYO9B, ABR, CDC25C, EXD2, CBX2, TUBA1C, RNGTT, FASTKD5, TXLNG, SPECC1L, ARAF, RADX, SELENOO

Column: pr501005v_si_004.xlsx-HERC2_Fragment_2_Exp1_protein-Unnamed_1
Caption: pr501005v_si_004.xlsx
Genes (340): SLC25A5, PRSS3, NPM1, RPL10, NOL9, HSPD1, HSPA1L, TMCO1, RPS25, SRPRB, HSPA5, KRT16, SEC23B, MYO1B, HNRNPA2B1, HNRNPAB, RPS2, TUBB, EEF1A1, RPLP2, HSPA6, PLOD1, TAF15, SPTAN1, VCP, TIMM50, DNAJB2, PSMD12, FAF2, ATP1A1, KRT6A, PSMC3, SNRPD1, LAMB1, IARS1, CLU, RPL29, FXR1, DDX6, ATP5F1A, MYH9, FKBP8, RPS4X, RPL23A, NOP2, AGO1, HSP90AB1, SMARCC2, PSMB6, PER1, RPL27A, KHSRP, UCHL5, TNRC6C, H1-4, DDX5, NUCLEOLIN, PSMA2, LBR, FAR1, KRT8, QPCT, BAG2, DNAJB11, GNB1, RBM14, MYO6, SLC25A13, PSMD14, CPSF1, ALDH3A2, RCN2, RPL18, ARL6IP6, RPL10A, PSMD4, DCAF7, TIMM23, KIF20A, DPF2, COXFA4, HSPA9, MEA1, TRA2B, HNRNPK, RPL7A, RUVBL1, CANX, HERC5, RPL23, TUBA4B, RBBP7, AP2B1, RPS20, RPL13A, CORO1C, RPS18, ZNF93, PSMC1, ATP5MF, DSG1, CCDC180, H1-10, PSMC6, HRNR, RHOT1, SEC31A, RPL3, RARS1, HSPA8, RPL8, SPTLC1, PSMD8, RPL36, LUZP2, DAZAP1, HAT1, TTN, SLC25A3, AHCY, HM13, KRT14, DCD, RPS9, PSMD7, SLC38A6, PSMD11, RPL12, CAD, FASN, HSPA1A, STOM, SNRNP70, TNRC6B, ATP5F1B, PTRH2, DNAJC10, VDAC3, SMARCD2, AIFM1, PGRMC1, HSP90AA1, SLC25A6, RPL27, YAE1, RPS17, PSMB7, SMARCB1, RANBP2, RPS3, ALDH16A1, RPS14, RPL14, HERC2, RPL4, HNRNPA3, CDIPT, RBM34, AGL, ATP5PO, PSMD2, TIA1, SNRPD3, NAP1L1, SLC16A1, CKAP4, PSMB2, TFG, PSMB1, KRT2, PSMA4, TBL2, RPS8, SEC24B, TMEM165, TOLLIP, LARS1, KRT72, SDHA, DHX9, SLC25A12, BAG4, HNRNPM, RPL5, IMMT, ATAD3B, RPS10, RPS27, KRT9, SF3B3, SLC27A2, PSMC2, KRT5, RPL38, PCBP3, XPOT, YBX1, ANKRD13A, DNAJA1, GNAI3, KRT1, RPSA, BSG, TUBB4B, RPS23, SENP3, EMD, RRBP1, EPRS1, PSMB5, ARID1A, PSMB4, EWSR1, TUBB2A, RPS6, HNRNPA1, TIAL1, GPRC5A, RPS16, NUP210, DDX3X, DDX17, SNRPC, CAPRIN1, PSMA7, PSMA3, ACTB, TRIM28, DNAJB12, PSMD1, TRABD, RPS13, ATP5F1C, IRS4, SLC25A1, HNRNPUL1, TRAP1, TUBB6, HUWE1, RPL19, PRDX1, MAVS, SLC25A11, PSMA5, KIAA1217, HACD3, SEC24C, THRAP3, RPL22, SORT1, CALM1, PABPC1, LMNB1, PSMC4, MLEC, SMARCE1, RPS3A, HNRNPH3, PRKDC, FUS, HNRNPD, SUPT7L, LRFN1, RPL13, CARM1, SMARCA4, RTRAF, LGALS3BP, PSMC5, NUP88, UGGT1, ELP1, PSMD13, PHB2, AGO2, HSPA4, YME1L1, C1QBP, ATP2A2, PNPLA6, RYR3, SBSN, SPTLC2, COQ8A, DNAJA3, H2AC4, RPLP0, HNRNPU, XPO5, TUBA1B, PSMD3, RPN2, KRT10, G3BP1, PSMA1, RPL24, RPS24, UBAC2, MATR3, DDB1, DSP, HNRNPF, VDAC2, USP9X, SEC23A, RPS26, AKAP8, FLNA, ESYT2, NUP133, PSMD6, AUP1, HNRNPH2, CPVL, CSE1L, CLTC, SNX5, KPNA2, LRP1, TMEM33, RPL11, PSMA6, RPL15, HNRNPH1, RPL21, TMPO, IQGAP1, IGF2BP1, RPS15A, DDX21, DHCR24, ACTL6A, PSMB3, RPL7, UFD1, UBB, MYL12B, RTCB, HLA-A, RPL35

Column: pr501005v_si_004.xlsx-HERC2_Fragment_2_Exp1_peptide-Unnamed_11
Caption: pr501005v_si_004.xlsx
Genes (357): FLNA, KHSRP, IMMT, RYR3, PGRMC1, SRPRB, MYO1B, UCHL5, PSMC4, SEC23A, KRT16, GNAI3, PSMD4, RTCB, SLC16A1, NOL9, CLTCL1, PSMB5, HNRNPH1, PSMD7, UBAC2, LAMB1, TRABD, TUBB, HERC2, HSPA9, ATAD3B, HNRNPK, SLC25A13, KRT6B, PSMC6, DSP, ESYT2, RPL8, PSMC3, ATP5PO, TIMM50, SNRPD3, DDX21, TMPO, NOP2, SEC31A, KRT75, PSMA4, PSMD2, HSP90AA1, SNRPD1, MAVS, RPL13A, RUVBL1, PSMB1, ARL6IP6, TIA1, HNRNPDL, RPS16, TUBA4B, HRNR, RPL5, MYL12B, HLA-A, TRAP1, KRT1, RPL24, SNRNP70, CARM1, THRAP3, MYO6, H2AC4, SDHA, RPL18, NUCLEOLIN, RPL27A, LARS1, IGF2BP3, PSMB3, PSMB7, SENP3, RPSA, LMNB1, SNX5, YAE1, RPL10, PSMD13, TIMM23, TUBB3, HSPA6, RPL38, SLC25A12, VDAC3, SMARCA4, PABPC1, CKAP4, PSMD3, KRT5, ATP1A1, ATP5F1B, RTRAF, RRBP1, PSMB4, RBM34, PSMB6, PHB2, RPLP2, XPO5, SLC27A2, SLC25A11, KIAA1217, RCN2, SMARCE1, RPL23, KRT8, HSPA4, IARS1, DNAJA3, ZNF93, HM13, TAF15, DDX17, HAT1, RPLP0, CUL2, SEC23B, GNB1, HNRNPH2, MYH9, TFG, DPF2, HNRNPU, ALDH16A1, RARS1, SLC25A3, DNAJB11, RPL13, G3BP1, RPL4, RPL29, TMEM33, RPL21, NAP1L1, RPS18, KRT2, YBX3, H1-4, UFD1, SORT1, CSE1L, POTEF, PSMD6, HSPA5, RPL15, CCDC180, NUP210, XPOT, EPRS1, AIFM1, LRP1, DDX6, HSPA8, PRDX2, CPSF1, RPL12, RPL23A, HNRNPD, KIF20A, RPL10A, RPS4X, KRT9, AGO2, SEC24C, MEA1, KRT14, PSMC1, IRS4, TUBB6, IQGAP1, HNRNPA3, SMARCB1, TOLLIP, STOM, DAZAP1, PSMD8, SPTLC1, HSPA1L, COXFA4, PER1, VCP, RPS2, KRT72, RPS3, SBSN, RPS8, RPL35, RPS13, RPS3A, RPL36, MLEC, RPS26, TMEM165, RPN2, RPS17, AKAP8, RPL19, HNRNPA1, ANKRD13A, CDIPT, ELP1, ACTL6A, DNAJB2, ATP5F1C, CPVL, HSPD1, CLU, NUP88, PRDX1, NPM1, DNAJC10, KRT10, IGF2BP1, DDX5, SMARCA2, FKBP8, HNRNPUL1, TUBB2A, DDB1, DSG1, PLOD1, ACTB, DHX9, SEC24B, RPS15A, RPL7, ARID1A, SNRPC, ATP5F1A, PSMC5, RBM14, RPS9, RPS20, RPL11, TNRC6C, KRT6A, C1QBP, PTRH2, PNPLA6, FASN, HACD3, FUS, QPCT, YBX1, RPS23, PSMA7, TIAL1, RPS6, DHCR24, LRFN1, ATP2A1, CORO1C, PSMA6, NUP133, SLC25A6, H1-10, KPNA2, BSG, TBL2, RPS25, CANX, HLA-B, TRIM28, SF3B3, RPS14, COQ8A, DNAJB12, CAD, PSMD11, PRSS3, DCD, RPL22, CAPRIN1, LBR, RPL14, HSP90AB1, HNRNPH3, SPTAN1, RPS10, SMARCD2, BAG2, HNRNPAB, HUWE1, TNRC6B, DDX3X, SUPT7L, RPS27, PSMD12, HSPA1A, MATR3, VDAC2, TMCO1, AGO1, LUZP2, PRKDC, AUP1, TTN, ATP2A2, USP9X, EEF1A1, RPL27, SLC25A5, PSMD1, BAG4, RBBP7, TNRC6A, AP2B1, HNRNPM, ATP5MF, SLC25A1, FXR1, UGGT1, SPTLC2, PSMA5, GPRC5A, CLTC, CALM1, HERC5, PSMA2, AGL, ATAD3C, PSMD14, PSMC2, LGALS3BP, FAR1, SLC25A4, SMARCC2, TUBA1B, PSMB2, RPL3, UBB, DCAF7, HNRNPA2B1, RPS24, TRA2B, RANBP2, DNAJA1, FAF2, RPL7A, SLC38A6, AHCY, PSMA1, PCBP3, RHOT1, HNRNPF, EMD, EWSR1, PSMA3, TUBAL3, ALDH3A2, YME1L1, GNAI2

Column: pr501005v_si_004.xlsx-HERC2_Fragment_2_Exp2_protein-Unnamed_1
Caption: pr501005v_si_004.xlsx
Genes (201): HNRNPC, ALB, RPL32, FXR1, HUWE1, HNRNPM, RPS14, RPSA, GAPDH, RPL9, RPLP2, HNRNPAB, RPS17, KRT6A, DSC3, LARS1, CAD, PSMC5, DSC1, HNRNPUL1, TUBA1B, GGCT, IGF2BP1, HSP90AB1, AP2B1, CASP14, BOLA2, QPCT, RPL23A, ATP1A1, RPL3, PSMC3, TUBB4B, TTN, RPL36, KRT78, KRT2, NUCLEOLIN, GSDMA, SERPINB12, PTGES3, HSP90AA1, TXN, ASAH1, TRIM21, HSPA1L, NCCRP1, PSMA2, HNRNPA2B1, RPL6, RARS1, HNRNPH3, RPL21, TUBB, RPL7, PSMA1, DSG1, ANXA2, UBB, KRT77, DDX20, RPS8, TRAP1, RPL11, BAG2, RPS24, RPL15, CTSA, RPS2, DDX5, DSP, PKM, PSMD4, KRT16, KRT5, RPL14, ILF3, RTRAF, RPS4X, ATP5F1B, HNRNPA1, HNRNPF, BLMH, AZGP1, RBM8A, AHNAK, VCP, TGM3, HNRNPU, RPL7A, HNRNPK, KARS1, CST4, HACD3, CLTC, PDXK, PSMB5, RPL23, PRRC2C, SEC16A, TGM1, CAT, KRT10, NOL9, RPL8, HSPD1, HERC2, LANCL1, BCLAF1, PIP, HSPA9, PSMB7, RPLP0, DCD, KRT1, YAE1, RPS15A, ATP2A1, SLC25A5, ELAVL1, HNRNPH1, HRNR, RPL18, RPL19, KRT23, RPS13, RPL10A, SLC25A3, CSTA, PSMD2, LYZ, CDSN, RPS3A, FLG2, NPM1, TNRC6C, PSMD1, LGALS3BP, HNRNPR, MMP2, DDX3X, JUP, PCBP3, EEF1B2, PSMB4, CTSD, ZG16B, YBX3, MYH9, HSPA8, RPL4, DNAJC10, RPL17, KRT80, DDX21, AIMP2, DHX9, SUGT1, HNRNPA3, RCN2, ACTB, KRT14, PABPC1, TAF15, KRT9, RPL10, BAG4, PSMA7, PSMB3, PSMB6, PWP1, CKAP4, H1-4, PSMB1, QDPR, RPL24, PSMC2, ECM1, PELP1, HSPA5, RPL12, PSMA3, TRA2B, RPS6, YBX1, PSMA6, TNRC6B, SLC25A6, IARS1, SBSN, C1QBP, SNRPB, PSMD14, HSPA1A, KIAA1217, ENO1, TFG, ARG1, PSMA5, SYNCRIP, RPS16

Column: pr501005v_si_004.xlsx-HERC2_Fragment_2_Exp2_peptide-Unnamed_11
Caption: pr501005v_si_004.xlsx
Genes (208): FUS, RPL3, CLTCL1, RPL21, SLC25A6, HNRNPAB, KRT6A, HNRNPM, PSMA7, HSPA8, TGM3, PSMD2, KRT80, CTSD, QPCT, RPL14, DSG1, CST4, HNRNPUL1, NCCRP1, ASAH1, TAF15, KRT10, KRT16, RPS3A, HNRNPC, CDSN, LYZ, PABPC1, HSPA5, GAPDH, H1-4, RPL15, RPL24, SERPINB12, KRT3, SLC25A3, HNRNPA2B1, HNRNPA3, CLTC, RPL11, KRT5, MMP2, PRRC2C, IGF2BP1, DDX5, HSPA1L, SLC25A5, HSPD1, RPL19, TNRC6B, CSTA, VCP, CAT, PSMA5, PKM, KIAA1217, HNRNPU, KRT77, TRIM21, TXN, FLG2, SYNCRIP, KRT9, AIMP2, BOLA2, TTN, PSMA1, KRT78, ATP1A1, HNRNPH1, SEC16A, RPL8, DSP, KRT75, HSP90AA1, PELP1, DDX20, RPL12, TFG, SUGT1, HNRNPR, SBSN, RPL18, RPS8, HSP90AB1, PWP1, RPS24, PSMA2, KARS1, RPS13, PSMB4, HACD3, RPL9, HERC2, KRT2, RCN2, RPL10A, NPM1, HRNR, PSMD14, NUCLEOLIN, ZG16B, RPL32, YBX1, DSC3, DSC1, PSMB7, TRA2B, PSMB6, ENO1, KRT17, DDX21, HSPA1A, PCBP3, AZGP1, GSDMA, RPLP2, BAG2, PSMD1, PSMC5, LARS1, RPSA, ELAVL1, POTEF, HNRNPF, ATP2A1, RPL10, HNRNPK, BCLAF1, PTGES3, DHX9, HUWE1, RBM8A, RPL23A, KRT23, TUBB, LANCL1, SNRPB, RPS16, PSMD4, TGM1, PDXK, TNRC6C, JUP, KRT1, HSPA9, C1QBP, RPS15A, PSMC2, GGCT, HNRNPA1, RPL7A, CAD, RPS4X, DDX3X, RPS17, ILF3, AP2B1, QDPR, RTRAF, KRT14, RPS6, RPLP0, LGALS3BP, MEMO1, PSMB5, ECM1, ATP5F1B, RPL4, IARS1, CASP14, UBB, PIP, BAG4, ACTB, CKAP4, ANXA2, ALB, PSMB1, ARG1, PSMB3, PSMA6, RPL23, RPL6, FXR1, TUBA1B, NOL9, PSMA3, PSMC3, RARS1, RPL17, EEF1B2, TRAP1, DNAJC10, DCD, RPL36, MYH9, BLMH, RPS14, HNRNPH3, YBX3, KRT8, CTSA, AHNAK, YAE1, RPL7, RPS2

Column: pr501005v_si_004.xlsx-HERC2_Fragment_2_Exp3_protein-Unnamed_1
Caption: pr501005v_si_004.xlsx
Genes (205): RPS26, IGF2BP1, PIP, PABPC4, KARS1, TRAP1, HSP90AB1, HNRNPC, CSTA, BAG2, RCBTB1, LANCL1, HUWE1, TAF15, PSMD11, MMP2, PRRC2C, RPS2, RPL12, ALB, RBM8A, KRT5, PSMC5, RPL18, DDX39A, HNRNPL, RPL32, RPS23, MOV10, SQSTM1, RPS9, DARS1, BAG4, TNRC6C, RPL7, RPL9, DHX9, PSMC1, HSP90AA1, TTN, HNRNPU, RPS17, UBB, ILF3, PSMD12, RPL15, PSMA5, QPCT, RARS1, ATP1A1, SEC16A, SLC25A5, RPS15A, LTF, DSP, PSMB5, ALYREF, KRT17, RPL21, RPL19, FXR1, HNRNPA1, DDX5, KRT72, AGL, HNRNPD, VCP, TUBB4B, KRT2, PSMA1, HNRNPF, POLRMT, RPLP1, NPLOC4, KRT8, RPL4, KRT1, FIP1L1, RPS3, HSPA9, KRT16, SKP1, RPL14, HNRNPM, TEX10, YWHAZ, TRA2B, TNRC6A, RPL3, EEF1A1, DDB1, C1QBP, RPL10, PSMD4, PSMC6, RPS7, HNRNPUL1, RPS4X, PSMD2, CANX, RCN2, RPL37A, JUP, IGF2BP3, PSMA2, RPL8, KIAA1217, KRT10, RPS24, SNRNP200, CAD, KRT14, SRPK1, ATP5F1A, RPL23A, RPS3A, AGO1, PRSS3, PSMD7, TNRC6B, HSPA1A, PSMA7, RPL30, PSMB6, PSMC4, EWSR1, KRT6A, QDPR, RPL23, ACTL6A, PABPN1, ELAVL1, RPL7A, GAPDH, HNRNPA3, HERC2, SNRNP70, TRIM21, PSMA6, AHCY, RPL11, HNRNPH1, RPS8, PSMB4, ILF2, AP2B1, PSMA3, TUBB, RRBP1, NPM1, DNAJC10, TFG, IARS1, LGALS3BP, EPRS1, RPL17, LARS1, SLC25A6, RPS13, DSG1, HRNR, RPS14, YBX3, CKAP4, PSMB2, RPS6, DDX3X, SEC13, PSMD6, RPL27, PSMB3, RPL6, PSMC2, HSBP1, PSMD1, ACTB, RPL24, YBX1, HNRNPH3, DDX20, CLTC, RPS20, TUBA1B, KRT9, RPLP2, FASN, HNRNPA2B1, HSPA5, RPL31, HSPA8, H1-4, MYBBP1A, UPF1, HNRNPK, RPLP0, PELP1, NUCLEOLIN, ATP5F1B, EEF1G, KPNA2, PSMC3, PSMB1, RPL5, PCBD1, TRIM28

Column: pr501005v_si_004.xlsx-HERC2_Fragment_2_Exp3_peptide-Unnamed_11
Caption: pr501005v_si_004.xlsx
Genes (209): PSMB3, VCP, SEC16A, MMP2, TRAP1, RPL23, RPS3, PSMA7, ILF2, RPL8, RPS24, RPL30, ACTB, LGALS3BP, KRT8, PSMA2, RPS20, FASN, TEX10, DDX39A, HNRNPH1, KPNA2, DSG1, PELP1, RPL7, RPL3, FIP1L1, PSMD1, RPLP2, ALB, CLTCL1, KRT16, PSMB1, HSPA5, DDX5, KRT6A, CAD, HNRNPA2B1, RPLP1, CKAP4, HUWE1, RPS6, YWHAZ, RPL18, DARS1, TRIM21, RPL4, QPCT, ELAVL1, RPLP0, HSBP1, SLC25A5, TTN, RPL11, RCBTB1, SQSTM1, RCN2, RPL7A, NPLOC4, DNAJC10, HSPA1A, PSMC3, PSMC2, ATP5F1B, BAG4, PSMB6, KIAA1217, EEF1G, DDB1, HNRNPM, DDX3X, RPL24, ALYREF, HERC2, PSMD7, TFG, RPL32, HNRNPH3, H1-4, HNRNPUL1, ILF3, ACTL6A, PSMA5, RPL14, KARS1, EWSR1, PSMB4, RPL27, TAF15, FUS, PSMA6, C1QBP, PSMA1, KRT75, RPL17, AGO1, KRT5, HSPA8, IGF2BP3, RPS8, RBM8A, RPL31, RPS9, RPS14, PABPC1, PSMC4, SNRNP200, PSMD11, RPS13, RPL5, NUCLEOLIN, MEMO1, YBX1, RPS17, SKP1, RPS7, AHCY, JUP, KRT10, GAPDH, KRT1, HNRNPA3, RPS4X, QDPR, SLC25A6, HNRNPL, TNRC6A, EPRS1, RPL19, TUBA1B, PSMC5, IARS1, RPL9, PSMB5, HNRNPA1, DDX20, POLRMT, PRRC2C, SNRNP70, MOV10, CLTC, HNRNPD, RARS1, PCBD1, SEC13, IGF2BP1, PSMC1, HNRNPC, DSP, RPL23A, DHX9, PSMC6, HSP90AB1, PSMB2, RPL21, KRT72, RPS26, PABPC4, NPM1, AGL, KRT17, AP2B1, RPS3A, HSP90AA1, SRPK1, TRA2B, RPL12, HRNR, PSMD4, RPS2, MYBBP1A, RPL6, TNRC6B, BAG2, RPS23, YBX3, KRT9, CANX, RPS15A, PIP, TRIM28, LANCL1, HSPA9, HNRNPF, TNRC6C, HNRNPU, ATP5F1A, PRSS3, RPL15, PABPN1, TUBB, LTF, UBB, HNRNPK, ATP1A1, FXR1, RRBP1, KRT2, PSMA3, EEF1A1, LARS1, RPL37A, PSMD12, PSMD2, UPF1, CSTA, KRT14, PSMD6, RPL10

Column: pr501005v_si_006.xlsx-HERC2_Fragment_4_protein-Unnamed_1
Caption: pr501005v_si_006.xlsx
Genes (611): RPL37A, PPP2R2A, CCT8, FKBP5, MCM7, ALDH18A1, RPL6, NTPCR, HNRNPU, HNRNPH2, FDFT1, SLC25A10, LAS1L, USP11, MTHFD1L, CCT5, NFKB1, TUBB6, SLC25A13, SAMM50, TMEM165, NUDCD2, HSPA6, PSMC4, KRT72, COX11, PUS1, ETAA1, PSMC2, WDR62, YWHAE, TRABD, PLK1, TECR, NME2, CCT2, PSMB3, PSMA4, SLC25A5, PKP2, PCMT1, KCNH3, PSMA5, RPS27, EPRS1, BLTP3A, DNAJB6, PRR14L, PLOD1, LARS1, CARM1, PCNA, UBE3A, ATP1A1, HSPA8, CPSF2, TYSND1, MTR, DLST, APOOL, DICER1, EEF1A1, TUBB, TTN, KRT9, ZC3HAV1, CLGN, TUFM, AAMP, TNRC6B, PRKAR1B, PEX6, DNAJA3, PDIA6, PGAM5, DDB1, RPS26, RPL7A, ECPAS, GALK1, USP9X, PSMD8, KRT10, HAT1, EEF2, HACD3, PHKA1, TUBA4B, YTHDF2, RUVBL1, BAG4, AFG3L2, ACP1, PJA2, FARSA, FADS2, EEF1G, CEP290, KIAA1217, KRT1, AGO2, HNRNPD, RPL3, SYNE2, GTF3C1, MCM3, ABCD3, SLC25A11, CCDC47, GAPVD1, HSPH1, ACLY, SKIC3, CCT4, AP2B1, SNRPB, RPS16, DNA2, ENO1, CCT3, RPL22, DYNC1H1, PSMB2, RPS27L, G3BP1, UNC45A, TMEM160, YBX3, ATP5F1C, CAD, BSG, BSCL2, EEF1B2, ZFYVE9, RPS5, XPO1, IARS1, STRAP, PSMB5, RPL12, UCHL5, PHB1, RMP64, PELP1, UGGT1, KLC1, RPS20, RPL21, ACTA2, SLC27A3, SMG7, RO60, NELFE, COQ8A, GTF3C3, GNA12, ARFGEF2, DDOST, PSMD13, PSMD5, CDC42EP1, HNRNPK, TARS1, PRKDC, RPS6, PSMD14, PDE4DIP, MRPS22, PRKAR2B, PFKP, IMMT, KRT5, MRPS16, VARS1, PSMA2, RBM39, GALC, BCKDK, TRIM28, AKAP9, PSMD11, DDX21, PSMD2, BBS7, FHOD3, NPEPPS, GFM1, AHSA1, AKAP8L, RPN1, IRAK1, MRPL44, EWSR1, HSPA4L, NUDC, PHGDH, MYH9, MTCL2, DYNC1LI1, MRPS18B, RPL4, NDUFB11, RPL27A, NIPSNAP2, MGARP, GANAB, TARDBP, UBR5, ALMS1, MRPL48, N4BP2, SPAG9, DDX5, CANX, DHX15, TFG, GPR161, MRPS7, SSR4, PSMC6, CDK4, THNSL1, YAE1, ATP5MF, CALR, DDX6, STUB1, CCT6A, RPS21, NFX1, SMAD9, ERBIN, ELP1, BICD1, SUGT1, RBBP7, YTHDC2, LDHB, COPA, FLG2, LCK, KRT6A, USP20, GFPT1, VCP, PTCD3, TMCO4, RNH1, RPS8, BAG2, TCF12, FANCD2, GCN1, DROSHA, ATP6V1A, PRMT5, ISYNA1, AKAP11, HERC2, RBM14, DNAJB12, RPL7, HSPA1A, PSMD7, DNAJA2, HSP90AA1, EMD, PRPF8, NPM1, CIAO2B, PABPC1, MRPS21, YME1L1, KRT8, SSBP1, VDAC2, PSMB7, KDM1A, MAD2L1, COX4I1, RPL24, NR1H3, VIM, DCAF7, DPF2, SEC16A, SDHA, SIRT4, MRPS14, SMARCA4, PSMD12, CLTC, SLC25A12, RPL23, UQCRC2, PHKB, FAR1, ELAVL1, RAN, HNRNPDL, DNAJB11, LSM12, SEC24C, PSMA6, ECHDC3, CPSF4, MSH6, FASN, RPS14, TSPYL1, RAP2C, ATP2A2, HSPA4, SLC27A4, PRKACG, ATP5PF, MACF1, NSUN2, TUBA1C, MRPL39, FAR2, TNRC6C, POLR2B, POLDIP2, PCBP1, QSOX2, SLC14A2, RPL18, MRPS31, CEP170, KDM6B, SKP1, PCM1, EFTUD2, FTSJ3, TRIM37, DNAJC11, POLR1C, GTF3C4, SLC25A1, CCAR2, DHX9, FLII, HSPA5, UBB, TTC7B, HNRNPH3, DCD, MFN2, RNMT, SLC30A9, FBXO9, MON2, HNRNPA3, PEG10, RPL10, DNAJC7, STOML2, ROBO1, HADHA, NUP107, HSP90AB1, CCDC180, AIFM1, TRMT1, ELOC, MRPL38, HUWE1, PSMD4, COX15, PFAS, GLUD1, PPP6R3, PSAT1, ATAD3A, POLRMT, UBA1, RPS2, MAP7D1, IGF2BP1, ALDH1B1, TUBB1, COXFA4, SMARCC2, PCDHGA12, TIMM23, PSMC5, MRPL37, ATP5F1A, BICD2, CFL1, KIFBP, FAF2, MDN1, QPCT, PPP2R1A, ESPL1, YBX1, RPL13, PEX1, HNRNPH1, KDM6A, EXT2, KARS1, SLC16A1, POLK, POLR2C, TUBB2A, ACTB, RPSA, MRPS35, PSMD3, FKBP8, SLC27A1, MRPL4, CHCHD4, PNPLA6, HNRNPAB, HDAC2, HFE, ZMYM1, KLHL15, USP1, COPB2, SNRNP200, TUBB2B, PTGES3, MOV10, RPS18, NIN, PMPCB, KCNH1, LGALS3BP, SNAPIN, SLC25A3, AGK, PSMA7, RPS15A, GPN1, SNX9, ATP5F1B, WDR6, MTHFD1, DNAJC10, AKAP8, RPS3, RPS25, MRPS23, TIAL1, TXN, RPL19, EIF3G, MYO1B, RHOT2, PRDX4, PSMD1, ASPM, PSMC3, HSPA9, RPLP2, KEAP1, RPL13A, PHKA2, ATXN2, DSP, TSLIG3A, HNF4A, HAX1, KPNA2, SARS2, MAP1B, RTCB, MLF2, DERA, IL17F, LIMCH1, TCP1, GNAS, PPP6C, NUCLEOLIN, CKAP4, HSDL2, FBXL5, PAF1, LMNB1, NCDN, WDR11, SEC23A, SF3B3, MATR3, NUP133, SCO2, RPS11, PFKM, PSMB1, RPS4X, NAP1L1, HNRNPUL1, NT5DC2, CAND1, KIF5B, MT-CO2, PRDX1, JKAMP, ECD, CCT7, KRT14, MRPS27, DDX3X, ERAL1, KPNB1, FLNA, SLIRP, ERCC6L, PRDX3, DPM1, CTPS1, ADAR, NUP155, KRT19, SENP3, HSPD1, TUBAL3, RPS23, IFT56, ATP5PO, FUS, RPL35, PPT1, RPS24, PSMA1, FANCI, CKB, COQ5, IRS4, PRKACA, TUBA1B, TUBB4B, DNAJB1, RPL15, MRPL49, OBI1, RPL17, BOLA2, C1QBP, TRPC4, USP7, TIMM50, RPS17, RPS10, DDX1, EIF4A1, GTF3C2, NEK11, MAGED2, TAF15, TRAP1, RCN2, RPS9, EPPK1, PSMB4, PRRC2C, DNAJA1, H4C1, SDHB, RPS3A, UNC80, KRT2, RUVBL2, SFXN4, AUP1, PIGX, RANBP2, PCK2, ACSL4, HNRNPA2B1, SDF4, SAMD11, AHCY, PPP1CB, PSMC1, VRK2, RPL14, RTRAF, LRPPRC, RPL38, HNRNPF, RCC2, RPL11, RARS2, MRPS9, RACK1, PARP1, HSPA1L, IQSEC1, RHBDD2, PHKG2, PSMD6, SNRNP70, PSMA3, ZNG1F, HAUS6, CLPX, RPLP0, LBR, GAPDH, BCKDHA, DAP3, SLC25A6, GAA, RIC8A

Column: pr501005v_si_006.xlsx-HERC2_Fragment_4_peptide-Unnamed_11
Caption: pr501005v_si_006.xlsx
Genes (629): SIRT4, AFG3L2, RHOT2, PRDX2, DNAJC10, PPP6R3, POLRMT, LBR, ERCC6L, SUGT1, FTSJ3, PSMD2, FAR2, ELAVL1, MLF2, BICD1, NUDC, TUBA1C, DNAJA3, KDM6A, PRKACA, ALDH18A1, RANBP2, PARP1, ACSL4, MDN1, HNRNPH3, NUCLEOLIN, ISYNA1, HSP90AB1, SLC25A3, CCT3, ATAD3B, LARS1, GCN1, MON2, DAP3, PSMD14, PCDHGA12, HSPA5, SSR4, DHX15, KRT5, SENP3, PCNA, PAF1, MGARP, MRPS23, COX4I1, HADHA, DDX3X, ALDH1B1, SDHA, PPP2R2A, WDR62, DPM1, SLC14A2, TTC7B, G3BP1, TMEM160, KRT14, PFKP, RPL10, HSPA1A, YBX1, IMMT, MRPS31, VARS1, PDE4DIP, PLK1, USP9Y, POLR2C, PSMC3, RO60, TUBB1, EEF1A1, PPP6C, SNX9, GTF3C4, ADAR, MAP7D1, ZMYM1, KCNH3, GTF3C2, SMAD9, SLC25A11, DICER1, COX15, CEP170, TUBA4B, ATP5PO, NT5DC2, RPL15, HNRNPDL, N4BP2, FKBP8, RPS15A, NSUN2, PTCD3, PEX1, PSMB3, PSMD3, RPS27, FUS, STOML2, BICD2, GALC, KLC1, MCM3, EFTUD2, RUVBL2, PRKAR2B, DNAJB6, CDC42EP1, SLC27A1, AP2B1, SAMM50, LGALS3BP, GTF3C1, CCT8, KPNB1, RPS9, ATP1A1, ACLY, RPS3, USP9X, PRPF8, KRT19, USP11, TRIM37, MRPL44, QPCT, BSG, SCO2, AKAP11, PSMD6, HNF4A, RCC2, PSMC5, MRPS9, RPL7A, CAD, DNAJB12, PDIA6, TRPC4, GALK1, SNAPIN, FARSA, SLC25A1, TSLIG3A, PKP2, DDOST, ROBO1, BAG4, MRPS14, LAS1L, TNRC6B, LRPPRC, RPS27L, IARS1, FADS2, CHCHD4, KRT8, RBBP7, YWHAE, TFG, RAN, AHCY, HSP90AA1, RPL17, PHGDH, UBB, DNAJA1, CLPX, LDHB, USP20, LMNB1, GAPVD1, FHOD3, RPL18, GPR161, DNAJC7, USP1, MTHFD1L, POLR1C, PUS1, RARS2, SLC27A4, SAMD11, DERA, HNRNPH1, FAF2, ACTA2, CCDC47, HDAC2, RPS23, KIFBP, AKAP8L, PSMB5, SEC16A, PSMD8, SARS2, GAPDH, GNAS, DDX5, ATP2A1, QSOX2, SLC25A13, CARM1, RPN1, IFT56, BCKDK, HSPA4L, RMP64, IGF2BP1, IQSEC1, PSMD1, TUBAL3, POTEF, MRPS27, MTR, DLST, PSMD7, KLHL15, ERBIN, GFPT1, POLDIP2, VRK2, PRMT5, DSP, COQ8A, SNRNP70, RPS16, MATR3, ECPAS, NUDCD2, PSMD12, MRPL39, IRS4, RPS2, PNPLA6, PLOD1, MRPS7, SKIC3, DROSHA, GAA, HNRNPD, PJA2, UCHL5, HSPH1, PEX6, BAG2, HSPA9, TAF15, NFX1, THNSL1, CPSF4, ATP6V1A, MRPL48, ACTB, HLA-A, PCM1, PPT1, PSMD5, NUP155, KRT9, ETAA1, COPB2, KRT6A, FASN, TSLIG3B, RBM14, PSMB4, EIF4A1, TARDBP, MAP1B, PTGES3, AHSA1, TXN, PGAM5, WDR11, DHX9, ATXN2, PRDX3, PHB1, PCBP3, EEF1B2, ATP5F1B, MRPL49, DCD, UNC45A, TRIM28, FKBP5, POLK, MRPS35, NUP107, TUBB6, PSMA4, PHKA1, PSMC2, PRR14L, RBBP4, MAD2L1, SFXN4, PHKG2, ECD, TRAP1, TIMM23, FDFT1, KEAP1, TUBB3, RPL12, RPL4, SLIRP, PSMA6, SMARCC2, RPL21, RPS20, HDAC1, HAUS6, HSPA6, FLNA, POLR2B, DNA2, DDB1, KPNA2, HAX1, SNRPB, UBE3A, KDM1A, ZC3HAV1, HSPA4, STRAP, FLII, RCN2, CCT4, YBX3, AKAP9, HERC2, PSMB2, PIGX, VCP, NIPSNAP2, ATP5MF, PEG10, PRDX1, SLC25A10, SLC25A5, CAND1, EEF2, KRT2, MRPL37, KCNH1, KRT72, IL17F, VDAC2, TCF12, PPP1CB, SEC24C, FBXL5, LIMCH1, CCT5, SNRNP200, YME1L1, KRT36, TECR, SEC23A, PRDX4, PRRC2C, TTN, MRPS21, HNRNPUL1, RUVBL1, DNAJC11, EEF1G, HUWE1, ATP5F1C, EXT2, RPS4X, NFKB1, GANAB, EPPK1, TIAL1, CPSF2, HSPD1, ACP1, RPS14, NR1H3, DDX21, CCT6A, RPLP1, NELFE, TUFM, ZNG1F, AGO2, RPL19, SDF4, MRPL4, MYH9, KARS1, TUBB4B, RPL27A, TUBB2A, RIC8A, RPS10, HLA-B, PSMA2, ARFGEF2, RPL24, RPL7, SLC27A3, EMD, RPSA, NIN, ZFYVE9, DNAJA2, TSPYL1, MRPS22, STUB1, COX11, NCDN, ATP2A2, UBR5, NPM1, GPN1, GTF3C3, PSMD4, USP7, SF3B3, LSM12, HSPA8, ABCD3, HNRNPA2B1, WDR6, SSBP1, MFN2, YTHDC2, TUBB, COXFA4, RPS17, SMG7, CLTC, DDX6, HACD3, CCAR2, SPAG9, CCDC180, EPRS1, RPL3, HNRNPK, TIMM50, PRKACG, DNAJB1, ELP1, RPL23, PSMA7, ATP5PF, AGK, KIAA1217, FAR1, COQ5, MTHFD1, UBA1, MAGED2, HNRNPAB, CKAP4, FLG2, AAMP, PSAT1, KRT75, HSDL2, PSMA1, NEK11, CKB, ATAD3A, BOLA2, TUBB2B, MOV10, RPS26, CIAO2B, CEP290, HNRNPH2, MTCL2, RPLP2, RPS3A, TMEM165, MRPL38, PSMC6, SMARCA4, BSCL2, MT-CO2, RPS25, RTCB, RPS21, MRPS16, HNRNPA3, NDUFB11, RPL11, CANX, SLC16A1, NPEPPS, ECHDC3, APOOL, RPL35, BLTP3A, PSMB1, HNRNPU, RPS8, HSPA1L, LCK, VIM, RPL13A, RBM39, NUP133, TNRC6C, RPS18, DCAF7, FANCI, RPS24, TRABD, MRPS18B, TCP1, GLUD1, PSMB7, RHBDD2, PMPCB, COPA, ALMS1, SDHB, RACK1, KRT1, SLC30A9, PSMD13, RGPD3, IRAK1, UQCRC2, MCM7, CCT7, RNMT, PSMA3, BCKDHA, EIF3G, ATAD3C, TYSND1, CCT2, ELOC, PABPC1, PHKA2, CALR, SLC25A12, RPL14, UNC80, PSMD11, SYNE2, PRKDC, RTRAF, PCMT1, XPO1, TMCO4, RPS5, RNH1, RPS6, PSMC1, AKAP8, C1QBP, KRT10, RPL38, CLGN, RPS11, CFL1, MSH6, AIFM1, RAP2C, NTPCR, PCK2, DPF2, FANCD2, MACF1, ASPM, PHKB, DDX1, TRMT1, GNA12, RPL13, SKP1, MYO1B, PELP1, H4C1, RPL6, DYNC1LI1, PCBP1, RPL22, PFAS, TUBA1B, DYNC1H1, CHCHD3, NAP1L1, BBS7, PSMA5, DNAJB11, HAT1, ESPL1, YTHDF2, NME2, RPL37A, GFM1, ENO1, OBI1, KRT6B, CDK4, RPLP0, KIF5B, ATP5F1A, YAE1, PPP2R1A, TARS1, PFKM, KDM6B, HNRNPF, CTPS1, UGGT1, AUP1, JKAMP, EWSR1, PSMC4, ERAL1, SLC25A6, PRKAR1B, FBXO9

Column: pr501005v_si_002.xlsx-293T_HA-HERC2_F1_Exp2-HERC2_Fragment_1_Experiment_2
Caption: pr501005v_si_002.xlsx
Genes (447): LCK, TUBB6, RPL13, HLA-C, ZNG1B, PABPC1, IRF7, ACP1, RPS16, HSP90AA1, ALDH3A2, COMMD8, TUFM, CTPS1, TUBB1, HSPA9, RCC2, LSM12, KRT16, ILF3, ATP5MF, HSPA5, CCP110, TRIM28, ATAD3B, RTRAF, PSMB5, PLOD3, MAD2L1, CDC37, FAR1, CORO1C, C1orf35, TARBP1, KPNB1, SPAG5, CDK4, CCT5, GTF3C1, DARS1, NCDN, HSPD1, SEC24B, DDX17, TXN, MAP7D1, DNAJA1, MAP1B, HNRNPF, SKP1, ZNF318, BAG4, AIFM1, SSR4, SESTD1, PRDX1, PRDX4, PGM3, NSUN2, PFKM, PCBP1, TFG, DDX5, EEF1B2, EEF1G, MKI67, HLA-A, RANBP9, PCMT1, HERC2, SHROOM1, DYNC1H1, HNRNPH1, RBM14, SUGP2, DDX20, RPS14, GTF3C6, USP7, RPS18, DNM1, STIL, SENP1, CARM1, YLPM1, ANKRD17, ANXA2, SLC25A1, ZBTB5, RPL19, GTF3C5, ATXN2L, IPO5, DDX41, MAP7D3, KRT9, SRPRB, RBBP7, CCDC180, TMPO, SEC24C, TUBA1C, RPS17, PSMD10, NME3, ESPL1, MRPL4, WDR81, PI4KA, HNRNPA2B1, DDB1, RPL22, SELENON, MTHFD1, CDC25C, ESYT2, RPLP0, COMMD1, PSMC3, KLC1, MAGED2, TRAP1, ZNF207, DHX9, RBM39, CAD, HPS6, GRIPAP1, SNRPB, FKBP8, EXTL3, SKIC3, CTTN, PSMD14, TIMM21, DSP, KIF2C, HAT1, PAICS, IQGAP3, RPL10, HSPA8, WNK1, GMPPA, KHSRP, GTF3C3, SLC25A13, KIF22, GCN1, HACD3, TBC1D15, KRT2, SFXN2, NONO, FDFT1, YME1L1, CCDC186, IRAK1, ILKAP, QPCT, SMARCC1, TNRC6B, DNAJA3, EXOC4, CNNM3, TNRC6A, SLC1A3, CEP170, SARS2, HNRNPM, ARHGAP21, MYO1B, SKI, PHB2, MYL6B, CKAP4, EMD, AGAP3, LMNB1, CANX, EEF1A1, FANCI, GTF3C4, HNRNPC, TAF15, RPLP1, PPP1R15A, YBX1, GNA12, DMBT1, UGGT1, HNRNPA1, HNRNPA3, RPS10, EME1, NUP155, ATP5F1A, SFXN3, RARS1, RACK1, TUBB, PSMB2, LAS1L, RPS15A, TUBB2A, STRAP, SLX4, BARD1, MYO6, RPL4, RPL38, IPO4, ARHGEF5, TARDBP, CCAR2, NPM1, UBB, RTCB, ZDHHC17, FAM161A, GFPT1, CDKN2A, CRKL, AGK, ARL1, TUBA4B, RPL18, ATP5PF, CUL3, ACTC1, DDX3X, RPL7A, ATP1A1, DLD, UBE2O, MRPL44, KIF5B, RPL21, RPL14, HPS3, ERCC4, BAG2, RPL3, KIF20A, TRA2B, MDN1, ACTBL2, DPM1, TTN, RNH1, GRB2, PDHB, KRT1, AGO2, HERC1, PSMA4, ATAD3A, STAT1, POLRMT, RPS23, RPL10A, KANSL3, MUS81, MORF4L2, COPA, HLA-B, SMARCA4, TBK1, LBR, RPS3A, IARS1, RAB34, SLC16A1, UNC45A, TCP1, NUCLEOLIN, RPL15, PTPMT1, ABCD3, SRSF6, UBE2G2, DDX21, EPHA7, RPS25, KLHL15, SLC25A11, AURKB, ARID1A, PSMC2, DNAJC9, HSP90AB1, RPS3, SKIL, CLN6, FUS, RPLP2, AKAP8, HNRNPD, CSDE1, YTHDC2, RPL11, POLR2B, KRT72, IRS4, CKAP5, MYH9, SLC12A7, CCT3, RCN2, TUBB4B, LGALS3BP, ATP2A2, AGL, PCNA, DNAJC7, SEC16A, HNRNPU, SLC25A6, CAND1, BUB3, TIMM50, ZBTB21, POM121C, ACTB, NUB1, CLTC, TSLIG3A, HSPA1L, NFKB1, SLC25A3, TUBA1A, ACSL3, CALM3, GIGYF1, TNRC6C, TP73, SFXN4, TRIP13, DDX1, ALDH16A1, COMMD6, SMARCC2, RANGAP1, ACLY, PSMD3, GGT7, RPS9, DAZAP1, MTCL2, ARMCX5, PSMC5, PSMC6, TMEM165, KANK3, EEF2, EWSR1, HPS5, RPS20, DIPK1B, PSMD12, RPS8, DEPDC7, HNRNPH3, VARS1, ELAVL1, CCDC22, FLNA, HPRT1, PGRMC1, RANBP2, STK26, OGT, ERP44, RPS11, SCAMP3, SLC25A5, CEP104, CAPRIN1, RPL5, RPL7, RPL24, LRPPRC, RPL23, ZFYVE16, AKAP8L, USP9X, SLC27A2, AP3S1, CLU, RPL23A, PLD6, TECR, GTF3C2, ERO1A, CCT8, RPS4X, CROCC, HSPA1B, RPL27A, QPCTL, RPS2, COMMD2, PRKDC, HNRNPK, MSH6, H1-4, SERBP1, ID4, TUBGCP2, HDAC1, CAPZB, HNRNPUL1, ACTL6A, MCM3, KPNA2, RPS5, ATP5F1B, MCM7, RPL17, UPF1, DYNC1I2, PSMD2, PSMC1, FXR1, MLF2, RPS27L, WDCP, COMMD3, NEURL4, COPB2, PCBP2, TIMM23, FASN, XPO1, SORT1, TMEM33, TRIM21, DHX15, DNAJB6, PEG10, SQSTM1, GNAI3, KRT10, UBR5, CACYBP, H2AC4, C1QBP
